Source: Rummagene, which extracts columns of genes from supplementary tables. Genes are given as human symbols even where the study used another organism, and not in the table's order.

Genes (6): CAMP, HCAR3, RANBP3L, RGMA, SHC2, STXBP6
Column: aac.01941-21-s0004.xlsx-Volcano_plot_Atripla-Geneid; aac.01941-21-s0004.xlsx-Volcano_plot_Atripla-Gene_name

Paper: PMC9017340
